Paper: PMC9914240
Gene lists read by software from the paper's tables and supplementary files (Rummagene). Names were converted to human gene symbols, whatever the organism studied; row order is not kept.

Column: cells-12-00504.nxml--Gene
Caption: genes. Primer-BLAST (https://www.ncbi.nlm.nih.gov/tools/primer-blast/ (accessed on 5 January 2023)) was used to design the primers (**Table 1**)  Primers used for RT-qPCR. All sequences are given in the 5′ to 3′ directionHPRT1SDHAITGB3TGFB2MYOCFKBP5
Genes (6): FKBP5 HPRT1 ITGB3 MYOC SDHA TGFB2
